Paper: PMC10827804
Source: Rummagene, which extracts columns of genes from supplementary tables. Genes are given as human symbols even where the study used another organism, and not in the table's order.

Column: 41598_2024_52397_MOESM6_ESM.docx-0-Gene
Genes (131): ELN, NID2, CTSK, IGFBP7, TCF21, TEK, ECM2, CDH11, STAB1, FRZB, GAS7, STARD8, MOXD1, MYCT1, DLC1, VCAN, PODN, CSGALNACT2, CD34, ERG, S1PR1, A2M, ARHGAP31, ACVRL1, SYT11, PALM2AKAP2, PDE1A, GIMAP6, ARSB, GPC6, GPR34, COL14A1, SH2B3, PTPRM, LHFPL2, LZTS1, GGT5, TCF4, C1R, ANTXR1, TMEM119, PDGFRA, FSTL1, HEYL, LDB2, DCHS1, ADGRA2, HIC1, KIAA1755, ATP8B2, CRISPLD2, COL6A3, SLC24A3, KIRREL1, FBXL7, FBLN5, CSF1R, LRRC32, PECAM1, OLFML1, MMRN2, LAMA4, PLXDC2, RASSF2, JAM3, LAMA2, ZEB2, FMNL3, DKK3, ZNF521, ARHGEF6, DIO2, CDH5, CD93, DCN, CYGB, VSTM4, FBN1, ITGBL1, OLFML2B, EDIL3, VASH1, GLI1, ENTPD1, HEG1, ST8SIA4, LSAMP, TLR7, GUCY1A1, FLI1, IL1R1, GIMAP8, BICC1, PLXDC1, EDNRA, IGFBP5, ITGA4, EFEMP1, CYYR1, SYDE1, NID1, LRRC8C, PDGFRB, HACD4, PLEKHO2, ETS1, C1S, CYBRD1, PLXNC1, PRR16, CALCRL, PREX2, GNB4, WIPF1, GASK1B, LTBP2, FZD4, RASL12, FAT4, AEBP1, GUCY1B1, RFTN1, DAB2, PCDH18, CLIC2, HMCN1, COL8A1, LUM, LTBP1, RECK, F2RL2

Column: 41598_2024_52397_MOESM8_ESM.docx-0-gene
Genes (21): HLA-DPB1, ITGAM, CD1C, CD163, ITGAX, MS4A4A, CD4, CD8A, VSIG4, NRP1, CD79A, CEACAM8, IRF5, PTGS2, CD19, HLA-DQB1, NOS2, HLA-DPA1, CCR7, HLA-DRA, CD8B
